Source: Rummagene, which extracts columns of genes from supplementary tables. Genes are given as human symbols even where the study used another organism, and not in the table's order.

Genes (11): CCND1 CCND2 CCND3 CCNE1 CDK2 CDK4 CDK6 CDKN1A CDKN1B CDKN2C CDKN2D
Column: v1.xml-Table_I-Gene

Paper: PMC2346546
